Paper: PMC8688546
Gene lists read by software from the paper's tables and supplementary files (Rummagene). Names were converted to human gene symbols, whatever the organism studied; row order is not kept.

Column: 41598_2021_Article_3636.nxml--HGNC_gene_symbol
Caption: DNase digestion (Qiagen, Valencia, CA, USA) according to manufacturer’s protocol. RNA was quantified spectroscopically (ND-**1**)  Primers for qPCRACTA2ATMBBC3BCL2A1CCL2CCND2CDKN1ACDKN2BE2F1ESPL1FASFLT1GAPDHHEY1HIPK2ICAM1IGF1RIGFBP3IL1ALIFMDM2MTORORC1PIK3CAPIK3CBPIK3CDPIK3CGRAD9ARASSF5RPS6KB1SESN1SIRT1TP53TRAF1TUBULINVIM
Genes (35): FAS, ICAM1, IGFBP3, RAD9A, HEY1, FLT1, MTOR, SIRT1, E2F1, PIK3CD, ORC1, IL1A, ESPL1, VIM, CCL2, GAPDH, IGF1R, HIPK2, PIK3CA, TP53, RASSF5, CDKN1A, PIK3CG, LIF, CDKN2B, RPS6KB1, SESN1, MDM2, CCND2, ATM, ACTA2, BCL2A1, BBC3, PIK3CB, TRAF1
